Paper: PMC10517900
Gene lists read by software from the paper's tables and supplementary files (Rummagene). Names were converted to human gene symbols, whatever the organism studied; row order is not kept.

Column: 10528_2023_10356_MOESM9_ESM.xlsx-Sheet1-Unnamed_1
Caption: Supplementary file9 (XLSX 9 KB)—Common genes targeted by miR-200b/429 cluster
Genes (27): HOXB5, SEPTIN7, GATA6, KLHL20, CDCA4, RASSF2, MYB, ZEB2, WASF3, ERBIN, BAP1, WDR37, ZEB1, ZNF621, CELF1, SHC1, ELMO2, PTPRD, KLF11, EZH2, DNMT1, RIN2, QKI, VAC14, ZFPM2, ZMAT3, TCF7L1

Column: 10528_2023_10356_MOESM11_ESM.xlsx-Sheet1-Unnamed_1
Caption: Supplementary file11 (XLSX 10 KB)—Common Genes targeted by mir-200b/429 and differential expressed in TCGA_CESC datasets
Genes (90): SPAG9, RAB23, CCNE2, A1BG, PLAG1, TFRC, RAB30, ARPC3, SOX2, PSMD2, LPP, PLCG1, SKIL, ERMP1, KDR, IL12RB2, ZFPM2, TIMP2, MACC1, CYP1B1, ZEB1, APOL6, ATAD5, ZNF117, OGT, TMT1A, GRHL1, IGF2, SUB1, SOX17, USP53, RAB8B, ELMO2, WWTR1, MYH10, OSTF1, CEBPG, RASSF2, JUN, IRS1, COX6B1, PGK1, UHMK1, ZNF90, ROCK2, SRF, HNRNPAB, CCNT2, H2AZ1, ZNF254, SHCBP1, LMNB1, FERMT2, BICRAL, FLT1, EZH2, BCL2, CKS2, OTX1, MAPK7, WASF3, ZFHX4, YEATS4, KEAP1, TCF7L1, RASSF8, PTPRD, E2F3, STX16, FKBP5, EPHA2, OLA1, ERO1A, TMEM119, GATA6, ELAVL2, TCF7L2, GPATCH8, PIGW, PRRG4, CDCA4, ZEB2, DLC1, STXBP2, ZNF621, RERE, MYB, PMAIP1, AVPR1A, DENND5B

Column: 10528_2023_10356_MOESM14_ESM.xlsx-Sheet1-Unnamed_1; 10528_2023_10356_MOESM14_ESM.xlsx-Sheet1-Unnamed_2; 10528_2023_10356_MOESM14_ESM.xlsx-Sheet1-Unnamed_4
Caption: Supplementary file14 (XLSX 21 KB)—List of Druggable genes
Genes (27): PSMD2, PTPRD, YEATS4, FLT1, TCF7L2, EPHA2, PGK1, IGF2, EZH2, ZEB1, MAPK7, KEAP1, CYP1B1, TFRC, IRS1, ATAD5, AVPR1A, FKBP5, STXBP2, A1BG, KDR, BCL2, MYB, ROCK2, PLCG1, JUN, PMAIP1

Column: 10528_2023_10356_MOESM8_ESM.xlsx-Sheet1-Unnamed_2
Caption: Supplementary file8 (XLSX 15 KB)—List of genes targeted by miR-200b/429 cluster
Genes (306): OLA1, SLC35D1, PTEN, PGAM4, LOX, CCDC18, CREB1, ANGPTL7, ZEB1, ZNF292, TNKS2, PHF14, INO80D, TXNDC16, CDK6, MALT1, MCL1, BRD3, PRRG4, EP300, TUBB2A, UBE2D1, PGK1, MACC1, CKS2, BBX, IGF2, KRAS, PIGW, ERO1A, SHOC2, HFE, ZFHX4, THAP5, SERPINH1, BTC, RAB21, BMI1, KLHL20, SRF, H2AZ1, PPM1H, KIF13A, APOOL, VAC14, RGL2, BICD2, CACNG8, TRIM56, ZNF431, GRPEL2, MATR3, SPRYD4, GATA6, DDIT4, CLIP1, TFAM, FCHO2, MLLT10, SOX2, STX16, ZFPM2, ERBIN, XIAP, CS, KEAP1, TMEM70, PTPN4, ZNF639, ARK2N, TRAM1, SOD2, DNAJB6, WASF3, FOXC1, HNRNPAB, TAF1D, CAMSAP2, UHMK1, DNAJC28, STAT3, WNT1, IGF2BP1, CDKN1B, TMEM119, FAM216B, PSD3, OGT, SLC5A8, TMOD3, PLAG1, TIMP2, PSMD2, SMAD3, ACSL4, DENND5B, FERMT2, CHML, WWTR1, POFUT4, WNT16, SUPV3L1, DENND11, SRXN1, SKIL, USP53, ABI2, DLC1, GPATCH8, MED13, PLCG1, RHOA, GRHL1, PARD6B, PABPC1, DNAJB9, KLF11, SHCBP1, RAB23, COBLL1, ZNF675, CCDC71L, GPX8, MYH10, BLTP3A, ZMAT3, EPHA2, NOTCH1, NUFIP2, RND3, TBK1, ZNF99, NCOA2, CYP1A1, PTPN12, SUB1, MTDH, SMAD2, NLGN4X, FOXG1, CLEC2D, MYB, PMAIP1, GNA13, CLPB, ANKRD33B, ADNP2, TMT1A, ETS1, HHIP, WDR37, LMNB1, BICRAL, ATXN7L1, OSTF1, GRB2, FN1, PMEPA1, APOL6, SPAG9, YAE1, PRKAA2, OTX1, ROCK2, ERMP1, CELF1, CTNNB1, ATP5MC3, PDCD4, HOXB5, ZNF621, RBM28, PSMD11, SHC1, UBASH3B, QRSL1, RIN2, RASSF8, ABT1, SEC24A, HSPA4, NGRN, SP1, ZNF254, IL12RB2, CYP4F11, FRS2, BAP1, TJAP1, XPOT, ELOC, RAB18, CYP1B1, MSN, OXR1, ZNF90, QKI, AVPR1A, NRBP1, CCNE2, KLHL42, KIAA1549L, CCNT2, DNMT3B, DNMT1, FKBP5, GATA4, STXBP2, TFRC, FLT1, POLR3F, ZEB2, SEC23A, IFTAP, BAG4, RAB3B, DPY19L1, ONECUT2, MAPK7, C6orf47, PEX11A, RERE, JUN, G3BP2, TGFB2, ZNF117, TP53, DNMT3A, CLDND1, TCF7L1, VCAM1, AREG, KLF10, LHX1, EPHA7, M6PR, VEGFA, RO60, YRDC, CPS1, TP53INP1, BICRA, PTPRD, TPD52L1, PHLPP1, N4BP2, RNF2, NDST4, PCDH8, CAB39, KIAA1549, KDR, DDX53, MYC, PROM1, RPL12, LPP, PPP1R15B, CDCA4, RAB8B, ELMO2, ATRX, RBBP4, HNRNPF, CRLF3, UNC119B, YEATS4, GDAP1, ZNF805, CDV3, PPA1, CDC14B, PLEKHG7, ZMAT4, PRELID2, ERRFI1, BCL2, PIN1, CASP2, TCF7L2, RAB30, CEBPG, ZBTB34, YAP1, ATAD5, PAK2, SOX17, A1BG, YME1L1, E2F3, ARL5B, COX6B1, ELAVL2, RASSF2, EZH2, ARPC3, SUZ12, ZNF138, MAPK14, HNRNPA3, IRS1, PDPK1, TRMT112, DLX5, SCD5, IPO5

Column: 10528_2023_Article_10356.nxml--Target_gene
Caption: The PPIN of 90 target genes of miR-200b/429 was constructed using STRING v**1**  miRNA:mRNA correlation based on TCGA-CESC datasetsIRS1FLT1KDRZEB1TIMP2
Genes (5): ZEB1, FLT1, IRS1, TIMP2, KDR

Column: 10528_2023_10356_MOESM13_ESM.xlsx-Sheet1-Unnamed_1
Caption: Supplementary file13 (XLSX 11 KB)—Association of hub genes with cancer hallmarks
Genes (9): EZH2, ZEB1, IGF2, SOX2, JUN, IRS1, KDR, FLT1, MYB
